Gene lists read by software from the paper's tables and supplementary files (Rummagene). Names were converted to human gene symbols, whatever the organism studied; row order is not kept.

Genes (7): HOXA6, HOXA4, YTHDC2, HOXA2, SKAP2, HOXA5, HOXA1
Column: pgen.1007501.s006.docx-0-Gene
Caption: **S6 Table**  Philtrum width associated SNPs in GTex.(DOCX)  Click here for additional data file

Paper: PMC6089455
